Paper: PMC12464757
Source: Rummagene, which extracts columns of genes from supplementary tables. Genes are given as human symbols even where the study used another organism, and not in the table's order.

Column: oc5c00863_si_001.pdf-5-references
Genes (15): FAU, RPS15, RPS16, RPS17, RPS18, RPS19, RPS20, RPS21, RPS23, RPS24, RPS25, RPS26, RPS27, RPS28, RPS29
